Paper: PMC6763205
Source: Rummagene, which extracts columns of genes from supplementary tables. Genes are given as human symbols even where the study used another organism, and not in the table's order.

Column: v1.xml-Table_1-Gene_name
Genes (17): SF3B1, IDH1, SETBP1, DNMT3A, TET2, SRSF2, IDH2, ASXL1, FLT3, ZRSR2, EZH2, NRAS, KRAS, U2AF1, PTPN11, RUNX1, CBL
